Paper: PMC10042702
Gene lists read by software from the paper's tables and supplementary files (Rummagene). Names were converted to human gene symbols, whatever the organism studied; row order is not kept.

Column: aging-15-204537-s006.xlsx-Sheet1-Unnamed_1
Caption: As shown in **Supplementary Table 5**
Genes (99): LST1, EOMES, BLNK, RNASE6, RASAL3, CD48, LYVE1, CSF1R, CD52, MS4A4A, CX3CR1, MNDA, IL10RA, HLA-DMA, IL13RA1, ITGB2, KLRB1, VSIG4, IL1R1, SLC7A7, CTSK, HLA-DMB, CCL19, CTSC, LYZ, HLA-DPA1, VAMP8, HLA-DPB1, FTL, CCL5, PTPRC, C16orf54, LIPA, LCK, IRF8, TYROBP, PIK3AP1, TBC1D10C, CCR1, GMFG, C1S, HPGDS, HCST, EVI2B, ARHGAP9, C1orf162, C3AR1, C1QC, LSP1, CD2, GLIPR1, GNLY, LYSMD2, HLA-DRA, NKG7, LY86, GIMAP2, LAPTM5, CD8A, MAFB, MPEG1, ARHGAP45, C1QA, C1QB, CD14, NCF2, IL7R, MSR1, JAML, PTPRCAP, FCER1G, SPP1, ITGAM, TNFSF13B, COTL1, PTPN6, TNFSF13, MS4A7, GZMK, CASP1, CTSS, MRC1, LYN, HCLS1, MYO1F, GZMH, CD3D, PYCARD, GZMA, IGLL5, CD163, CORO1A, CXCL12, MS4A6A, BCAT1, MARCKS, RAC2, EVI2A, S100A4
